Paper: PMC12524433
Gene lists read by software from the paper's tables and supplementary files (Rummagene). Names were converted to human gene symbols, whatever the organism studied; row order is not kept.

Column: ijms-26-09723.nxml-Table_3-Cytokine_Factor
Genes (6): CCL2 FGF2 CCL7 IL22 IL6 CCL5
